Paper: PMC12790588 (part 1 of 3)
Gene lists read by software from the paper's tables and supplementary files (Rummagene). Names were converted to human gene symbols, whatever the organism studied; row order is not kept.

Column: mmc2.xlsx-Brain_Amygdala-gene; mmc3.xlsx-Brain_Amygdala-gene
Genes (2287): ARHGAP1 BOC TNFRSF14 CHRNA5 SLC51A MUC7 MALRD1 TXNDC16 ELMOD1 CRLF1 RCVRN LDLRAD2 HMG20A ZNF471 SYNC RBM6 ACKR2 ZCCHC17 SCRIB TFEC CNMD KCNS3 TMEM17 ZNF282 ALG8 COPE SIGLEC12 MAP1LC3A PIN1 LY6E EXOC3 PALD1 SELENOO HDHD3 RNF24 KPNA2 ZDHHC24 DCT NEBL IL18BP CCL4L2 EPHX2 FAM228B MMP24OS PPIE RP9 PSAP CACFD1 RPS28 EME2 MMD OGFR CENPQ VAMP4 SH2D7 VWA5A GOLGA8N RAB6D LACTB TTC27 RFWD3 NOS1 PIGF FBF1 ASAH2B PARVA EIF2B2 ALLC HLA-DQA2 UMPS ZNF91 TLR9 ZNF264 ADAM12 SUPT3H TAF1C TUFM FKBP11 TMEM176A CENPH CSAD SGCA STX4 WWOX SERINC1 VILL GNB1L ZBED5 SERF1A ACP6 ZNF98 LYRM2 ATG9A FRA10AC1 MARCHF2 UTS2R TIMM23B GALNS POLE4 NINJ1 ISYNA1 ZNF582 SIGLEC14 CD151 ANKRD30BL CYP26C1 HYKK OXTR PSMB5 PCBP3 ABCF3 SEPTIN1 LDHC CERS1 RANBP1 LIMD1 PIDD1 POLR2M RNF112 IFT27 GTF2H2 NPIPA5 NCLN NKX6-1 GMCL1 MESD ASPDH PABPC1L NPIPB7 MS4A14 ZNF556 EMC1 NME2 SURF6 FAM162B RPL31 ZGRF1 CCDC188 CRIPTO TOMM7 ZNF143 ZNF20 QRSL1 CYP2C8 FAM209B DDX6 YIPF4 RPS9 SPMIP6 CCDC170 ZMAT3 C9orf72 ZBTB14 CCDC32 PILRA SPC24 ACP3 FIGNL1 SURF1 PCDHGB2 PPIL3 TOR3A ATP5IF1 CLBA1 PDXDC1 ATP6V1C1 PROCA1 FRMD8 DARS2 FOXRED1 PLEKHH2 ANKRD9 ZNF713 WDR18 KLRC1 ARHGAP15 SLC71A2 ARL17A CYTH2 DNLZ GNLY NUTM2D SLC12A4 DBF4B PAQR8 ATP5MJ ZP3 HAUS4 BICDL2 CD40 TTC12 DNAJC25 SYCE1L RWDD2B EARS2 BBS9 PNMA8C CNGA1 CMYA5 GCSH STIP1 BBLN TTC32 EFCAB11 HBS1L SACK1E MIPEP TEX261 MCM3 SMIM26 ZNF584 ZNF717 ZDHHC11 AIRE GSDMD ZNF514 SLC35F5 ACOT2 GLT8D1 C2CD4D UCHL3 ZNF880 ZNF202 DACH1 MARK1 SEC23B BKGD HMGCL FAIM FGGY ATAD3C DPYSL5 NUDT18 NAGK ENPP6 WBP2NL DECR2 RHPN2 TMED6 TOGARAM2 PCDHB11 FGFBP2 TRMT61B NPIPA1 ZNF697 ERV3-1 LONP1 IRX6 GORASP2 UQCC6 ZNF470 KLRC4 PNLDC1 VPS8 STBD1 IL12A GRAMD1B MRI1 CAPN10 SLC25A24 TPRG1L CDCA3 MCM4 ARHGEF39 RAP1A MZF1 MGAM UFSP1 KRABD5 BOLA2 MTG2 CREG1 PPA1 CDH8 TIA1 EPN2 CYBRD1 TPSB2 SKA2 SPNS3 GSDME ALDH8A1 AP3S2 GSTM1 C11orf58 DDR2 STX19 NRG4 GSTM3 ACAT1 PPP2R1B HSD17B1 UPK3A SDHAF4 SLC30A9 LIG1 AQP5 MRPL35 FREM2 IL33R REN PPP6R2 ETFDH MADD PPFIA1 TYW5 HSD17B4 PLA2G4C DDO SUCLA2 HES6 ABCC5 PDS5A ATP6V1E2 PFKL KCNMA1 NCF1 OR3A2 VSX1 WDR97 POLI ZNF391 CRYL1 MRPL10 TSPAN11 TMEM72 POMGNT2 ADPRM PJA2 TEX101 TRMO TSTD1 KNOP1 HSPA13 ALOX15 CLOCK RPS24 NDUFAF4 LRRFIP2 BEND6 CAT FAM153A BIK WDR53 STX6 SMC2 TRIM72 CIPC NTAQ1 PYROXD1 PROM2 RGL1 HNRNPA1L2 CENPC PXMP2 PAAF1 SELENOV HS3ST2 SPTBN1 BTN2A2 PRH1 GINM1 LAMA5 PAX8 CUZD1 SEMA4D LIN54 ICMT ZNF488 KANSL1 ZSCAN9 AKAP3 SLC28A2 ASAH2 STAP2 FCGBP ATXN7L3 EXOG CEACAM19 C4A SNAP47 STMP1 IL11RA CDC26 HLA-DOB ACAP1 GTF2H4 GAL TTF2 CCDC122 PPA2 DOK6 ACTR8 NIPA1 HLA-DQB1 PMS2 GPAA1 ZNF208 IKBIP AMBP SHH MMUT LPIN1 ATAD3B GRB2 ZRANB1 ZXDC CD209 ZNF786 ANKRD27 DQX1 HADHB ZNG1E PPIP5K1 WDR11 SNTG2 CKB NGFR TRIOBP HSD17B13 ZNF365 STYX DISP2 SRR ADCY8 OPLAH MPPE1 CNTNAP3B DHDDS NEO1 KCNA1 NELFCD SLC22A9 DDX4 NPC1 WHR1 CISH PSORS1C1 SMTNL1 ZNF738 CNKSR1 ZRANB2 NUPR2 ZNF266 MYL3 MPV17L2 LSMEM2 NUDT2 TXNL4B MOB3B REX1BD RNF146 BICC1 GSTO2 ADA2 TTI1 ECD CZIB TDRD5 YBEY TMA7 B3GALT6 ZNF529 SLC4A8 APOL4 ASIC3 SIRPB2 SULT2B1 ANKRD23 TLCD5 ROPN1B ZNF845 TUBG2 GSTT2B TMCO6 PLCD4 GALNT7 SAMD15 SULT1C4 NUTM2B VPS53 TMEM8B BPHL TBC1D26 TTC19 AMER3 USO1 LARS1 CELF6 PSMC5 IDH3B TEX9 TEX14 FAM167A JARID2 LURAP1L RNASEH2C RNASE4 ELAC2 ARHGEF19 ZNF727 STAG3 MYO15B KLHL12 COX6B2 HHATL COL5A3 PPIC TMEM216 CMTR2 PIWIL2 F2RL1 LCA5L LRP1B VWA3B PIF1 OCIAD1 MAPDA SCRG1 INPP5E NADSYN1 NDUFS1 RSL24D1 POLR2J2 MET RMND1 EFCAB13 GLTP PDE6H ANK1 SULT1A1 FBXO36 PM20D1 APOBEC2 ADARB1 NME1 ERLIN1 TAF4B ZNF404 SEC61A1 DTD1 CD5 EMX2 PROB1 SYVN1 SLC27A6 SCYL3 OIP5 AP2S1 MPI ARSA NDUFAF6 EVPL PIGB RAB6C ACTR10 SH3BP2 LRRC46 RCBTB1 CLDN15 NHP2 GSTM2 DHRS12 HIBCH PRSS33 THEM6 WDSUB1 CSDC2 KHDC3L GRAP2 SYS1 HLA-DRB1 ARHGEF16 EFR3A PIGC ANKRD36B POLR1B RNF4 HCST ERAP1 CCDC77 TRIM29 TAF3 TRPV2 ZSCAN18 MRTO4 SMYD4 TMC8 LY6G5B CEP192 RGPD8 PICK1 LCOR SCLY ZNF726 MRPL19 TMIGD2 FES NUP50 SLC25A3 NOMO3 AKR1C2 SMIM10L1 SNAP29 STK31 TMC4 SNX19 BORCS7 NCKIPSD UPK3B PPIL2 NBN SBSPON NTN5 YTHDF2 AK8 DRD4 ZNF534 SRCAP DNAH6 KXD1 AP5Z1 RIOK2 MRPS18A SFXN4 HLA-C ARMH4 COL5A1 KLHL1 SYT15 ENKUR CMKLR1 TGFA C7orf25 PYROXD2 TYW1B PINLYP FLACC1 MAEL MDFI DPY19L2 HLA-B NUBP1 ZNF585A CLHC1 SDR39U1 DEFA4 RARG NEU3 CHTF18 ATP10B USP36 PRKD2 MFSD12 ZNF506 FOXD4 LAMC2 EVI5L PCLAF CCDC167 EPSTI1 PEX5 ZNF213 GTF2H1 HYAL3 MIMS2 MAP6D1 CCDC8 KYAT1 AGL PACRGL CRYZ VCAM1 ARHGEF5 TMEM98 SLC35E2B ZSCAN26 MCCC1 CIB1 TRAF1 SLC22A1 QRFP UCK1 SRD5A1 IFIT5 GAR1 FAH USP39 AMIGO1 NUP42 EYA3 IFT122 OR2W3 MARCKSL1 PDCD5 G3BP2 RAB27B STMN4 ZNF589 ZNF501 ZKSCAN3 WARS2 SLC39A11 LETMD1 ZNF460 ANXA5 ZNF100 NKAIN4 SNX14 ZNF549 MYH11 RIF1 ZBTB32 SYT14 IFT70A EBPL ECHDC3 EBF3 STEAP2 NMRAL1 NAAA ZNF83 CKAP2 FAHD2B TIMM10 COMMD2 VMA12 C19orf47 VWA5B2 ALDH3B1 BMERB1 C15orf40 JMJD8 CATSPERZ ARHGEF25 MANBA SNAP23 PIBF1 XKR9 PRKD3 OR2L13 GSTM5 SHMT1 KCNT1 FAAP20 PGM2 KCNN4 RGS11 PPCDC C8orf58 EPM2AIP1 CHRAC1 LRRIQ3 DUOX1 WDR25 PIGX SMC6 NOL9 P4HTM ATP6V1B1 GTF2IRD2 MAP1LC3B FLCN PRPF4 ADAMTS19 HLA-DQB2 CHAF1A ACY3 SCN11A MED17 LAMA2 DHX30 TULP3 CCDC78 SLC25A34 MAP3K21 ACR BZW2 PRODH TRIM45 ZNF850 MAPK12 QPRT ZKSCAN8 PPIL6 CCDC40 ZCWPW1 DUS3L SCN7A ARL6IP5 ZNF184 ADAMTS14 IGFBPL1 GABRG3 MTRR GPR180 NLRC4 SLC2A8 ANKRD65 CCDC142 PCM1 ATP6V0E2 PCDHB8 BAK1 TMEM168 PIGZ SULT1C2 ZNF302 PPP1R18 KIF6 ZNF443 PAK4 PRRT2 CLRN3 FMN1 TRIM4 NPFF GNG10 CARD19 TBP CENPX ZNF607 TWSG1 TULP1 MCM9 MTMR10 LARS2 TRIM66 LAPTM4B KIAA1586 A1BG GALNT2 RNF180 SURF4 ZNF432 CFAP74 PHYHD1 PNPLA7 EPS8L2 GALNT6 TEN1 RECQL5 NPM3 ENPP5 LEPROT UQCC2 TSGA10 GLIPR1L2 MALSU1 CELSR3 ZNF232 BNIP3L PWWP3A MFN1 PRDX1 LPAR2 RBM44 HPS1 NAA60 S100A13 SNORC RNF149 USP54 COPA BARD1 STON2 LNPK CRTAP OR13A1 LRRC37A PDCD7 ZNF17 C1QBP ZSWIM7 METTL8 SNX32 CYP24A1 FN3KRP KIF17 ACOT1 PPP2R5C TNNI3K NPHP4 MAN1C1 MON1B CHST10 ARHGEF7 TPBGL TXNRD3 CILK1 ITPRID2 GPR108 SLC4A11 ZNF676 DHRS11 SNRPF ALDH4A1 MRS2 BIN1 STON1 HTR3A DPP10 RAI14 UNC119 NWD1 MUC6 SLCO4A1 PITPNM2 VWDE GREB1 L3MBTL3 MRPL39 CCNI2 RPL13 CENPP ZNF664 MED22 THOC3 IQCN EEF1AKMT2 DSTYK TUBA1C DFFB GNPDA2 FPR1 IQGAP1 EMILIN3 DRICH1 HIGD1A ABHD12 RHOD UROS PEX13 CARS2 PHB1 SALL3 GSAP ZC2HC1C BLTP1 SLFN5 WNT3 CBLC RHCE FAM178B APBB2 SPTLC3 PGGHG MINDY3 MCFD2 GOLGA8M ZNF749 SPG21 MC1R ARL16 PRCC FUT8 SLC25A39 CD164L2 ATP5MC3 SERINC5 PGD CHRNB1 CCDC174 FAM20B KLHL14 SPATA7 NTAN1 TOPORS TIPIN NIPSNAP3A KCNJ6 GTF2H5 SLC34A2 KPNA6 TIMP4 ZNF25 ANAPC1 ZNF577 LGALS9 HTR1B MINAR1 GTF2A1L TATDN2 EEA1 CEBPZOS ZNF507 LY6K MT1G C20orf202 CCDC127 SNX16 KCTD7 CDK19 NELL1 ATAD5 SOX5 HTATIP2 GRK3 HEATR6 MSRB3 VPS37A PARD6B MYBPC3 NR1H3 PLAUR TESMIN ZNF189 ARL17B IL32 DNAH7 ZNF195 MFSD6 PLAC8 IFITM3 CFAP77 NBPF10 CBR1 MARCHF7 TPM2 HELZ MXRA7 MEIOB TDRD6 CLUL1 UTS2B PEPD RBL2 KLHDC1 TNFSF13 NBPF9 FCGRT ANLN PPP2CA MARCHF8 SH2D6 HLA-G SETD9 WDR91 SLF1 KNSTRN CPNE1 PAOX HHIPL2 SMIM35 APIP TMPRSS5 SPINK9 TSEN15 ULK4 MXD3 MRPS9 IQCB1 AS3MT ANXA9 MEOX2 BCR RRP7A FXYD2 LDAF1 ATIC UVSSA NDUFAF1 IFI27L1 PNP YIPF7 PIGO AGA UBE2G2 CRTAM RDH5 TRAPPC2B SHOC2 NT5C3B SLC22A3 WASHC2C PSPH EHD4 CCDC71 MCM8 ALAD TREX1 CRLF3 CPT1B ANKRD66 LMF1 ARSB NPPA SLC1A7 MTRF1L ZNF37A EXD3 SOCS5 LOXL2 DNPEP TC2N TNS2 LIPT1 ZNF320 SNX15 TRMT11 SLC25A51 ZNF396 CYSRT1 KCNJ3 STIMATE MKKS CEP89 NCAPG2 YAP1 SFTPD ANKS1A PTPN13 FRS3 DRC8 CCDC154 SVBP PTGDR2 LIAT1 VPS11 ANKRD18A CNTN4 METTL27 CHPT1 CANX YIF1B MGRN1 MSH3 IL17RA PIGN ZNF273 IRAG1 DYNC2I1 TSNARE1 FLVCR1 CLEC18A IGDCC3 RPA2 D2HGDH FCGR3B SCART1 ODF2L CD83 ALDOC SERHL2 NUP133 FLT3 RPH3AL RMI2 GEN1 CFAP263 RAB27A RPL28 TVP23B SNX6 FMC1 CES1 IL10RB NDUFA9 PI4K2B RHD RNF8 TMEM177 CLXN PHACTR4 SNUPN SYCE3 CDC7 WDR6 MCUR1 GFRA1 RSRC1 NUSAP1 ZNF837 TECTB EFEMP1 TSFM PSMD12 CTNNAL1 FGF11 RAPGEF3 PRRX1 RIPK1 PDE1A ROGDI OTUD3 MS4A8 ZFR2 NIT2 ACTR1A SPOCK3 CLDN16 ZNF181 DNTTIP2 ERO1B PRR15 LRRC61 COLEC11 WSCD2 C20orf203 GPT INTS1 IL18R1 ILRUN UBXN6 ARTN PLCH1 PHLDB3 MGST2 TMEM80 RNF208 CHFR PPP2R3C E2F5 SPTBN5 CALHM6 DNA2 MCOLN3 PGPEP1L ZNF575 TBC1D9B IFT52 HKDC1 ISCU CCDC62 ADAMTS18 FABP1 SPTBN4 ZNF322 MRPL23 ENOSF1 UBE2U MSH4 ZDHHC11B MUC20 TCFL5 MGARP PIAS2 THNSL2 ZNF660 CIB2 GNAZ CSGALNACT2 BHMT BTBD1 SPRTN DHRS7 FTCDNL1 TIMM44 WDR5B POLR1A AQP7 BCL6 SLC25A26 MRE11 TTC3 NPY2R SLC13A3 TYW1 RAD23B PLA2G12A HMSD ZNF559 CYB561 PRB2 POMZP3 ORC4 PHTF2 C1orf50 ACAP2 ECE2 GTF2I PLD2 IPO8 FAM131C GMPS PLEC NADK2 ZNF160 CEP85 NDFIP2 CYP4V2 SOAT1 TMEM50B ARF4 GAA NOS2 NUP85 RNF39 LY75 C1QTNF6 ZNF358 AHI1 WFIKKN1 GDF11 ZBED3 RRP15 AMOTL1 SNRPE GGT7 FZD3 FFAR1 NFRKB ZNF223 ZNF419 MMRN1 BCL2 PTK2 METTL2B KHDC1L ENO3 AP1M1 PRMT7 DRC12 DOLK DNAJC15 CDK20 SOHLH2 RASA4 IRAK1BP1 STRC VASN ZNF480 BRMS1 ATG10 GHITM LYSMD4 TES RGR PTGR2 NBPF1 NUDT14 ZNF528 FAM3D SYNM SETD4 XRRA1 ANKRD30B PSCA TBC1D2 POLE2 CCDC171 CD6 FTSJ3 AP2A2 CENPV SEPTIN12 ITIH4 C1QTNF9 IGFBP2 SNX31 EFNB2 OSGIN2 COG6 TBL2 PEBP4 CARD14 TEDC2 LNP1 KYAT3 RUVBL2 GET1 LRRC37B OPN1SW PADI4 ODAPH ENTPD4 LGALS2 SPEF2 ZBTB18 ASPG MASTL ITPA RANBP6 RNF7 ORC1 CASP7 GLCE CPVL DLD EVI5 LHX2 RPS14 PTPRN2 CCDC66 MED20 XPNPEP3 POLR2C LRP4 FAM110D VPS9D1 GSTP1 DBNDD1 TAPBP CABCOCO1 POU5F1 DDX25 PRR4 SMDT1 PRSS36 MICA TEAD2 MCOLN2 CHL1 C22orf39 MRPL21 C11orf24 TACC3 ZNF257 NTPCR EIF3CL RRM1 LBR MYRFL ANKRD36 C19orf53 INVS ZG16B AMACR LRIT2 MYLIP SHPK NDUFAF3 GLRB MSL1 RPS26 NME7 MED28 LRPPRC MBD3 CCDC82 BTNL8 TBC1D3L SLC16A8 RIPPLY2 CD46 GGH SPATA20 SEC22C SLC1A6 NT5DC3 RPL12 ETNK1 PROKR1 AK9 PREP ALKBH1 CAB39L BHMT2 HLTF TGOLN2 JAKMIP3 ZMYND10 TNNI3 AVEN MT1A YBX2 XRCC1 CCDC169 ERCC5 FAM149A SCRN3 PDZD8 SUZ12 ERICH2 PGBDF RAD51C SLC26A5 MYOM2 ZDHHC6 SLC12A8 PEBP1 ACP5 ZNF467 ANXA11 COMMD10 GIPC2 MLST8 LENG9 MFAP2 SRP72 DDX42 SZT2 APC2 SUGCT ASPA ATP5PO TRPT1 ACADS SLC25A16 SETDB2 CHKB NAT14 ANO7 MUL1 AMPD3 NPEPPS ATP5MC2 IQCJ-SCHIP1 PRDM15 BHLHA15 RWDD3 FAM89A MYOZ2 ENDOG SRL AKAP19 PRKG1 C10orf67 BLOC1S2 FOLH1 BTN3A2 UBA2 YEATS4 FAM111A SMAD9 ABI3BP ZNF175 KCNS2 POLR2I SPPL2A DHODH GGCX HDAC10 TRPM4 PEAK1 MRNIP H3C6 LDAH NHSL1 ZNF333 ALDH16A1 UFSP2 GIGYF1 PPWD1 KRI1 CAMLG SPRED2 DCHS2 GPD1L DDX43 PRPSAP2 ZYG11B TUBA8 SLC25A27 POLR3H ZC3H12D GATC ADAM15 NUDT6 OSGEP EIF3A SEMA3C AAMDC ZNF107 CFAP276 IKZF4 CCDC163 MISP3 CDHR1 COA7 CHRM5 SPG7 TSPAN8 SAYSD1 PNRC1 ADA BMP2K GOLGA7B CHST14 PLGRKT SSU72 SIRPB1 ZNF554 BBX ZNF718 KLRC2 ARHGAP22 TMEM171 GUF1 TBL1XR1 MAIP1 SLC5A4 TPGS1 OTUD7A ACOT8 ZNF503 PVRIG MSRA ATF6B PEX10 IFT38 ELP6 C11orf42 TRIB3 CWF19L1 TTC23 MAVS SLC49A3 TYSND1 ZCCHC8 PLXDC1 CCDC106 SERF1B COL21A1 NARS2 NSUN2 CLINT1 CDK3 FAM86B2 NPIPB2 ADARB2 B4GALT7 PASK PILRB IP6K2 CSF1 MTAP PPP5C PDE8A COL28A1 KPNA1 DDHD2 DPM2 AIRIM CTU2 TAPBPL RIOK1 OPN4 SLC25A41 RNF212 SLC9A3 FXR2 GFER GREM1 ZNF33B FNIP2 MST1 COLGALT2 SLC27A5 RBM20 DGCR2 TPMT SFRP1 PWWP2B CDK4 MT1E SIRAL2 C14orf180 AKTIP LBHD2 AP1G1 NMRK1 RASD2 IVD FAM229B LDLRAP1 HEATR3 MIB1 MRPL34 CAMK2B MAN2C1 ESRRA EIF2B3 DDX59 CFTR APOBEC3G BNIP1 ZNF500 ITGAV STEAP1B PDHB TP53RK RNF175 CCZ1B COX7A2 TAS2R5 STK33 SIGIRR SUMF1 ICOSLG NBPF3 HLCS SIRT6 NPRL3 NF1 FOXN2 CBL STARD10 ERAP2 THEM4 PSMF1 CORO7 SAXO2 ZNF177 PPARA MYO19 EMP2 SLC67A1 ZNF93 MTG1 NAGA SAR1A ZNF23 DCTN3 DHCR24 RIDA MMS22L RPUSD3 CRIPT UBE2I ARNT CDHR3 SERPINF2 EEF1AKMT3 RCCD1 UPK3BL1 TELO2 MAMSTR FLYWCH1 KRT81 ZNF468 CDK10 SUOX C4orf33 NLRC3 OSCP1 DDX55 GOLGA8H GLDN ZSCAN31 TP73 RAB5C KIAA1614 SH3BGRL2 TTLL12 NQO2 PLEKHM1 METTL18 APOBEC3D TMEM235 SRGAP2B LCN12 PPT1 MYADML2 AEN TLCD4 C12orf60 STARD6 NLRP2 RPL22L1 SRD5A3 LSG1 DTX3 ZNF124 GCAT OR7D2 DDX31 CERS5 POLM PCDHA13 MORN4 C1QL4 AGAP9 LACC1 NBPF26 SLC44A3 SPSB2 GCDH EIF2AK1 RIIAD1 CDC25B SMIM19 LTBR CDON SYNRG ADAMTS13 NPHP3 DMBT1 NAA80 OGFOD3 ZNF774 CNDP2 UBXN2B NUDT5 CNNM4 DNAI1 E2F7 ORMDL1 MGMT NIPSNAP2 GSTZ1 ACAD10 PAQR4 PNMA8A RFLNB DEMA1 IBSP ARHGEF26 ZNF517 VARS2 CA12 WDR3 ASB14 TBC1D30 MEIS1 SEMA3E CAPN9 PIP4K2C TMEM220 GATD3 ANKRD42 TDRD9 MYO15A CFAP119 GBP3 REPIN1 PIEZO1 POPDC2 RPL36AL ANKMY1 NIBAN2 APRT RPL9 CRHR2 NCOR2 B3GNT2 MLYCD PLCG2 CSGALNACT1 BAG6 RAET1G CORO6 DNM1 SMPD2 SCPPPQ1 PAH SNRPC PCBD1 DHRS1 TRAPPC6A PHC1 POLDIP2 LRRC39 SUCLG2 ATP23 NUP107 SPMIP1 KLRG1 TBX6 KCNN3 HAS3 FAS SLC35E3 SMIM8 PLA2G5 REEP2 TMTC4 CFDP1 FDXACB1 EIF4E3 COX11 TRAPPC4 TIGD6 CHLSN BLMH DEPDC4 ZNF454 ACSF3 TCF19 HEMK2 RTCA SH3BP5 RIN1 GLB1L3 SNAI3 NDUFV3 ZNF681 KIF21B SLC22A31 BLNK FASTKD1 CLDN4 MPPED1 PBLD KIF25 HSD17B12 DDX51 NSUN6 PRPH2 ACOT4 GYS2 POLA2 CDK5RAP3 GOLGA6L9 NKD2 RABL2A SEPTIN11 LAMTOR4 GUCA1B H3-3A TAX1BP3 SEC14L4 RAMP2 RPS27L TNFRSF10C FAM13A CGGBP1 PCARE ARFGAP3 ALDH6A1 ACACA CFD TMEM51 TBC1D3D WASHC1 CBLN3 ZIK1 L3MBTL2 PITRM1 ZNF771 ZNF530 SEC14L6 SLC40A1 CRCP TNFSF12 NSA2 PTRH1 PSMD13 SKIC2 AKR1C1 CTNS UBE2E3 ARMC10 DMTN VPREB3 RNASEH2B LSM7 FLT3LG SRA1 TIMM13 RNF43 ERC2 SLC2A12 ZNF561 PCMTD2 HLA-DRB5 THSD1 LRRCC1 HELB UTP4 CCNB1IP1 CREB3L3 XRCC2 TRPV3 ERMAP IK LCN9 PRORP EID2 P2RY13 EIF5A ZNF626 ITPRIPL1 PABPC1 SULT1A2 WDR12 TXN2 C1orf159 PUSL1 SLPI ASNSD1 RAD9A RNF123 HFM1 TFPT RAD52 NDE1 EPHX1 CCBE1 LAP3 CDS2 SHISA4 JPT1 NOL10 AQP11 TAL1 FBLL1 RMDN1 HAUS1 TRPM1 CEP131 VAPB ACAD9 MTUS2 SPATC1L CHRNE ZNF680 DHRS4 NUTM2E C1GALT1 MAEA KCNG4 CBS ZNF174 HAX1 EBF4 GINS1 SKIC3 SNX30 TPSD1 GNB3 TMEM132A WASF2 DBI WNT10B CLDN9 FARP2 XPO7 ZNF568 GPATCH1 ZFP1 CKMT1A EEF2 GPIHBP1 ANKRD2 ZNG1A HPR RNF168 THAP5 KIF3B MPHOSPH6 XPO4 MANSC1 NKAIN1 RAC1 RESP18 RPAP1 ACO1 XYLT2 FAM221A SEC11A SSTR2 SLC25A45 SRPK1 IGHMBP2 KCTD21 NECTIN3 C1orf174 ZNF304 EIF2A RDM1 ST3GAL4 ZNF415 LYRM9 CPSF1 ELP3 CCDC15 TMEM229A FMNL1 TIMM23 SERPINC1 NUDT12 ANAPC4 ABCC12 LCN15 DES NSG1 CPEB2 DYNLT2 SLC36A1 ABO HSDL2 ANXA3 FAHD1 VPS37D SEPTIN2 DNAJC3 HAGH ZBED11 OCEL1 PEX6 ARMC1 RANBP2 PCDHB7 ANO5 PDZK1IP1 SELENON HGS COL16A1 ATG14 SNF8 LCMT2 COMP ESPNL PACC1 KRR1 TRAP1 CAPN7 MCF2L INPP1 ATOSA TARS3 ABCA6 GOLGA7 SPIRE2 HP ARHGAP19 ZGLP1 SLC66A3 GOLGA6L4 PPP4R4 GNMT TUBGCP2 BLTP3A BET1L DDX11 EXOSC6 GOSR1 XPO1 AFG2B LEFTY1 GSTM4 CLEC1A WFDC3 CASP5 FAM47E PCGF3 SNRNP27 RLBP1 CCZ1 NDUFA10 ASB8 AANAT SLC7A9 TRAPPC5 EMILIN1 QTGAL TCEA3 HBZ SAMD9L CFAP46 TAS2R4 EXOSC3 MZT2A MAPK14 METTL16 NEIL2 ITGB3BP GRM3 MAN1B1 GARIN1B ZBTB34 UPB1 LAYN AGAP4 RBM18 SH2B2 PARP9 SLC35B1 AGAP6 TRIP11 TMEM238L SACK1H NUP54 SYT15B PCDH18 NDUFA6 TSC2 AGFG1 ABL2 NEURL1 GJA9 ASF1B ZNRF3 TENT5B PWP2 RNPS1 LRRC1 LCN8 MFSD11 MOCOS ZKSCAN1 CCDC149 LRRC37A2 THBS2 TSPEAR HSD17B6 SP5 NUP88 FUS AARS2 NAPRT KLK10 TRIM65 CCR6 RBM19 DHRS4L2 MTUS1 PPOX POLR1D KCNMB3 PLIN2 ACCS TLCD3A NPIPB9 KLHL7 ADHFE1 RAF1 CHURC1 IFI27L2 CIAO2A RFT1 DHFR DMAC2 L3HYPDH LCNL1 NOXA1 LSM12 NAXE ASB5 SP140L TAMM41 AMH MED15 ITGA8 CDRT4 CCDC190 U2AF1L4 EFHB ZNF138 DSCC1 MCAT DIS3L TMEM179B HLA-A CD86 CR1 SMN2 GPRIN2 FBXO7 WIPF1 EAF2 MICB IGFBP7 CCDC200 SP110 SYCE1 CLTCL1 CRISPLD1 GOLGA6L10 TUT4 FAM131A PLAC9 LY6G5C RSU1 DRAM2 ETV3L RBP3 ACTMAP TEX52 MRM2 SCRN2 GPNMB ADGRE2 WFIKKN2 NUTM2A RBM39 ARFIP1 DDB2 RPS23 LDHAL6A DDHD1 RBP4 METTL4 CTNNA3 MRPL1 ECI2 AHCTF1 OSBPL11 HBG1 DIPK1C GMPPB C17orf114 FKRP KIAA0319L CYP2D6 CABLES1
